Paper: PMC6346099 (part 4 of 4)
Source: Rummagene, which extracts columns of genes from supplementary tables. Genes are given as human symbols even where the study used another organism, and not in the table's order.

Column: 41598_2018_37449_MOESM2_ESM.xlsx-Genes_from_Table_S4_females-PCB153xCDT4
Caption: Supplementary Material
Genes (2136): KANK3, RHOU, MRPS12, CHIC1, HOMER1, CAPN1, ZNF181, CLEC1B, AKIP1, PRPS2, ANKLE2, CLEC2D, SLC16A7, PTPRCAP, TSN, LARS1, FIGNL1, C12orf75, TPP1, HPS1, IPO9, LYRM2, ALG9, HYCC1, RAD51D, TCAF2, TCHP, NDUFAF6, PCBD2, PLXND1, ADISSP, LRFN2, ZNF25, IARS1, ALOX12, TBCA, FAM131A, ABCB9, ZFP91, NPHS1, ZNF506, HPD, PTBP1, TYRO3, NID1, CCDC88A, GSTO1, NDUFS5, AKR7A2, ZNF75D, FAN1, LRRC8B, SPATA31E1, MRPL52, UBIAD1, NDUFAB1, FAM221A, CAND1, ALCAM, COX11, SPTSSA, C4B, IKBKE, EXOC2, MRPS27, PPBP, USP24, PIH1D1, UBA5, PRPF39, KIAA1328, CEP170B, IQCE, BCS1L, ACSS1, INSIG1, SMYD4, TMEM18, WDR43, RDH11, MUC5AC, HTR1D, PDE4D, RTTN, AKR1B1, NOB1, TSHZ2, ATP6V0E2, TIA1, EXOC4, SYTL4, MIEF1, SHQ1, PPIAL4A, BTBD2, WDR90, C12orf43, NDUFA5, MAML2, STAC3, FAM168B, PHACTR4, ACTG1, DCUN1D4, PATZ1, H2AC8, ADCK5, SLC38A1, TSPYL5, MRRF, CTDSP2, PANK3, GGA1, MEAF6, EP400, FBXW11, ZNF792, PDE5A, SP100, CLIC5, TMEM187, COMMD10, CACNA2D3, CENPW, DRD3, DYNLL1, SC5D, EVL, PMS1, DDX31, ZNF544, INTS2, MMP24, SNURF, PRRC2B, GFM1, MFF, KANK1, QTRT2, SLC9A8, APPL1, CSH1, MAL, SLC25A25, HPRT1, STARD4, STMN3, DYNC2I2, E2F6, NOP53, CRTC3, STARD7, CWC27, LSM2, RAD51C, ATP2C1, MCM6, ERG28, CDK20, PAPLN, NUCLEOLIN, CTDSPL, SINHCAF, SLC22A23, FGF21, DUS4L, CMC2, UHRF2, MAGEH1, RNGTT, VPS13A, ZSWIM7, ENTPD4, ZNF584, SMARCB1, RPL13A, CNOT2, RPL7L1, PLEKHB1, KLRK1, C1orf162, MOV10, PRMT2, CRYL1, ZNF71, ZNF365, PML, RCC2, BRCC3, GPR50, RABL3, ACSBG1, UBE2I, ENTR1, GOT2, TRIM72, YTHDC1, NDUFC2, PPP1R3F, FBXL6, SNRNP40, LSM6, ZMAT5, SLC13A2, ADO, EPHX2, MLC1, KIF2B, DTWD2, RAB11FIP3, TSTD2, PRRC1, BAZ1B, RAB11A, MGST3, KAT5, BEND2, SLC25A4, HHIPL2, C19orf12, WDR62, TATDN3, KHDRBS1, MEIS1, NSUN4, CEP20, MRPL24, TYW5, PEX19, ZNF581, ASAP1, DCK, IKZF3, TTC39B, DCAKD, PLXNB2, PDE6B, MEX3C, COMMD1, F2R, UGT1A6, KNOP1, CRYAB, ABL2, LIX1L, ZNF573, ATPAF2, XPNPEP1, SLC33A1, PROS1, ABHD14B, PPIA, MSANTD3, ASIC3, SNRPD1, CCDC22, TLK1, IMPACT, TMEM92, CTNNBIP1, TRUB1, FOXRED2, PTK2, UQCRQ, KIAA1549L, CCDC69, ASB3, ALG10B, DNAJC21, MBTPS2, SAXO6, CZIB, EEIG1, MORF4L2, FARSA, POP5, ARF5, DTYMK, OPN1MW, POGK, RDH10, GGT7, OGFOD3, PTP4A2, EPS8, NAP1L1, TESK1, SPOCD1, PFDN6, RNPS1, NDUFB8, ZNF337, TMEM97, SRP9, PPP1CC, NDUFA12, DNAJC15, ZNF121, ERH, DLG3, CAMSAP1, COMMD6, ZBTB25, LSG1, CKS1B, MON1A, LRIG2, RPA1, HFE, SCML2, CDV3, DAZAP1, LYRM4, MAGED1, VIRMA, XRCC6, TAF5L, HOXD13, TMPO, PYROXD1, DTD2, TPD52, EEF1E1, RLIG1, DPY19L2, PIGO, ALG2, RBM3, VIL1, CAMTA1, DDX28, SCUBE1, IKZF1, SLC25A32, PPRC1, ELP2, SVBP, BRD7, FAM177A1, CUZD1, TXLNG, COLGALT2, PUS1, SDHAF2, MRPL12, OVCA2, ZNF23, NCKAP1, TAS2R5, MCM10, SNRPE, SCRN1, ZNF682, QRICH1, RCCD1, PLAAT1, KDM4C, APOL6, APP, SMAD4, COX5A, AP1S2, TCF4, CASC3, DNAJC19, PRKACB, LMO7, ALX4, CYP4A11, IDH2, HDHD2, TBXA2R, MYC, GRK1, RPL3, POLE4, LSM4, SELENOW, CUL5, PITRM1, AASDHPPT, ADTRP, ARCN1, FOXJ1, ARHGAP21, SLITRK4, COX7C, DRAM2, FASTKD4, FAM24B, ELP5, FXYD2, GPR180, ALDH1B1, PJA1, ZNF721, MRPS28, FBXO32, EFNA2, SFXN2, BMP6, POLR1F, RPL10L, CCDC107, SPAG7, NCBP1, SPIN2B, PEX14, CCDC6, CXCR5, TTYH2, FOXK1, SELENOH, NF2, KCNH8, KRIT1, TBC1D19, MRPS30, ABI2, OR2B6, MAK16, BRK1, KPNA6, FASTKD3, RMND5A, LPXN, KLF11, LSM5, LNPK, DNAJC11, CMPK1, RPAP1, KCNMB1, SMPD2, CTSA, STX1A, GOSR2, TTC12, PHB1, SLC22A14, ANO6, ZBTB4, USP47, TPM4, GSS, B3GALT6, TSPAN33, FGFR2, RHOBTB1, TXNDC9, CCND3, PLEKHG5, CNPY2, ABHD15, BOD1, TF, GSTZ1, CNOT6L, NRGN, NENF, MTLN, ADGRA2, CHD6, EEA1, KIF2A, SOX4, THAP2, CCDC88C, SH3RF1, RPL22, COL5A2, BCR, DDX21, LRPPRC, MALT1, BRIX1, MGAT2, PRELID3B, LEF1, MRPS35, ETS1, DCSTAMP, IRF8, TMEM50B, PTTG2, RAB42, RCAN1, DIS3L2, NEK6, ICE2, FAM120C, CDPF1, SIRT3, CLPX, SYT6, POLG2, PAAF1, HS3ST3B1, ZC4H2, UQCRFS1, DHCR7, RAI1, TCAF1, PLK1, PIGP, C22orf39, TCEAL2, TOMM40, TAF1C, MUC7, BCL7B, POLA1, C19orf25, COQ4, RPF1, MRPL20, KRT71, BUD23, RPS23, METTL13, TGFBRAP1, SPATA24, ZNF577, AFAP1, CARD11, RPLP0, PUS3, FRAS1, SEC24A, SERPINB6, CCDC47, DDOST, FAAP100, H2BC15, PROCR, L3MBTL3, ARHGAP17, FANCF, RPL10A, ZNF530, VMA22, RPS21, AP1M1, TRAPPC1, ZBTB14, HIPK2, NIT2, COPA, AFF3, BAIAP2, TRMT2A, LEFTY1, ZCCHC4, WFDC5, SPDYE3, HPS5, COX6C, TCEAL5, GET1, C1QA, ZNF501, ASB10, RBM48, MRPL3, MNAT1, MAX, TFDP2, EGLN3, ZKSCAN4, GNPDA2, COMMD7, WDR74, LIN7B, RASSF4, RWDD2B, SYNM, ATP13A2, CMC1, SAT2, PKP3, JUND, HLCS, WRNIP1, KLHL22, HOMER2, PLEKHF2, PHAX, DPH2, RIC8A, SLC4A4, MIPEP, GLOD4, VIPR2, TXK, CHAF1A, CALD1, DIMT1, KLHL42, TMEM255B, SLC25A16, ECH1, ANAPC16, UCK2, STARD3NL, PRDX4, SDHAF3, CCDC85C, HNRNPA1L2, MANBAL, TCEAL8, SUPT16H, BCL11B, APBA2, RAB28, GNAO1, CCND2, MOB1B, ZNF8, DDX18, YWHAQ, TBCD, LIN7C, ETV3, WARS2, TMEM135, ANXA7, TM2D1, EFCAB7, SFMBT2, POMGNT1, SMG1, SMYD3, MTR, ALG10, UROD, BUB3, PDS5A, ZMYM2, RAB4A, PSMC5, CPSF4, JAM3, PRIMPOL, LACC1, SRF, PMEPA1, AGTRAP, GFOD1, PDLIM1, PSMG1, PRUNE1, SCNN1B, TIMM21, RAD17, MCM2, SWAP70, CSNK2A1, FDX2, WDR24, UTP25, LPP, RSL24D1, TM9SF4, MAGEC1, PARP16, UBE2S, POLR2F, FOXO1, PCSK5, SEH1L, SLC29A1, MAS1L, NAV1, SCML1, ARID4B, ACD, CENPV, ARL14EP, HNRNPU, GTF3C3, HINT1, TRIM44, LEPROT, SSU72, MPV17, TMEM126A, CLYBL, TMEM267, ZKSCAN7, LAX1, GNAZ, SLA2, SLC2A6, COX7A2L, APEX1, DIAPH3, BORCS6, CCDC50, SMAGP, ADCY9, ZNF799, CYP2U1, GTPBP8, FADS3, PTPMT1, AARSD1, RAD9A, LRCH1, PFKL, SS18, MPDU1, MRM2, INHA, C12orf76, CEP44, FBXL16, PRIM2, USP44, DPF2, LAGE3, GTPBP4, GSTM2, ANKRD13C, PGRMC1, CXCL5, COQ10A, NSMCE3, YWHAZ, TMEM256, RAB40B, STIM1, NIPA1, ZDHHC19, ARHGAP5, WDR11, ADGRG1, MED14, AGAP1, CYP4V2, HPGD, ZMYND19, HNRNPH1, TAF9, TMEM50A, CCT4, ADPRM, MTERF4, HASPIN, ITPR1, FAM89A, RBM41, HNRNPA1, CD9, BEND5, SLC29A3, XKR6, E2F5, HLA-DPB1, CPSF6, PLAC8, YTHDF2, AP3M1, TTC7A, VDAC1, HYPK, SPACA9, USP22, TNFSF4, AKR1A1, VCL, CLINT1, DCLRE1A, CD200R1, KIF16B, CKMT1A, ITPA, TMEM161A, IMPDH2, DNPEP, COX7A1, GCHFR, PDZD2, GATD3, NR3C2, C8orf33, SCD, RBBP4, FGD6, RIPPLY3, RHBDD1, ATP5MG, PLXNA1, TRAPPC3L, STK39, PYCR3, C2, CAAP1, KLHL36, TTC39C, FOXI1, ITGB3BP, SRSF6, THG1L, RFXAP, HLA-DMA, HMG20A, DOK7, TSPOAP1, USP51, TSHZ1, H2BC21, SMNDC1, DNAJC9, BBX, CLASP2, TUBB1, LTBP1, LIF, NBEA, VDAC3, PDE6G, TC2N, CCDC92, PRKDC, ETAA1, NDUFS8, ANGPT1, UBE2N, GCN1, TCF3, SNCAIP, SDAD1, TMEM273, DNAJC14, CAPRIN1, YY1AP1, ANKAR, DERL1, RTL6, MAPRE2, ERMARD, CFL1, HLA-DMB, THAP7, SHLD2, MRPS9, CMSS1, TRAF1, DUS2, ARMCX6, DMRTC1, ZFP82, ZNF141, GLUD1, PHYH, TCERG1, GNL2, NOP56, CLN8, WDR93, PAIP2B, RBFA, EPN1, NOL9, METAP1, PPP2CB, PDCL3, RNF157, PJVK, KRI1, PHPT1, MRPL34, SMIM11, ZNF74, PEX3, CDR2, ELOVL7, GRK5, POU2AF1, SNX17, WASHC3, TMEM106B, PAK6, BABAM2, MT-ND2, ZNHIT6, CLU, PTCD3, FUT8, NAA15, UPF3A, NUDT7, DNAJC16, SCG3, SWI5, ME2, PBX4, EIF4B, ATE1, KLHL3, GIMAP1, GGTA1, CNIH1, ATP1A4, BNIP3, EIF5A2, ESD, ZDHHC4, DYNC2I1, DNAAF9, TMBIM1, COX20, OLFML1, LSM7, EIF4A1, CDKN2C, ITK, GMPPA, UHMK1, EXD3, ZBTB41, BECN1, NEB, STRBP, COQ6, FIBIN, GTF2A2, STAB2, MMP19, NICN1, TSPAN18, ZHX3, PPP1R8, NSMCE4A, EID1, ICE1, DCTD, CDIP1, CCR4, MDFIC, PRKAG1, UQCC2, ABCE1, ABHD1, STS, F13A1, IMPA1, RBPMS2, MEST, RSL1D1, MEPCE, INVS, SATB1, GTPBP1, XPO4, MIMS1, ZNF664, ACYP2, UFL1, ATP5PO, TBC1D9, MMGT1, YWHAH, GSE1, GNB5, MMRN1, LAMA5, USP40, TENT4B, DENND5B, TMEM42, SPINK2, PWP1, S1PR1, GOLT1B, ZNRD2, SIRT5, RIMS3, PIN4, PDE4A, RPS15A, ZSCAN25, GGA2, BAHCC1, MAGOHB, GAS2, ARHGEF3, EIF5B, DHODH, FBXO25, PIK3IP1, NT5E, OPRD1, IGBP1, IER3IP1, EEF1B2, PUS7L, CLCN3, TAP2, PLPBP, TIMELESS, UCHL3, KRABD3, PLEKHA4, RPL10, PPP2R5D, SQLE, SCAI, MAPKAP1, SNUPN, TRIO, NDRG2, TMA16, PRKAR2B, MRPL30, FUBP1, SCGB1C1, KPNA5, KMO, ADNP, FNIP2, BTRC, NCAPD3, PDGFC, SP140L, NUDCD2, MLH1, ZNF562, GALNT12, DNAAF2, LRBA, TAF3, CHI3L2, ZDHHC14, MUC5B, LETMD1, NHP2, C3orf52, SAR1A, MYH9, RNF208, FBL, ALDH4A1, CEP250, ZNF543, CSRP1, ASB1, DGKZ, CDADC1, TBC1D9B, GPER1, DNTTIP1, INSR, HACL1, SLC25A36, COX16, SYNE2, TMEM254, RPS3A, OXTR, CSK, ZNF786, DNAL1, ELK4, CMTR2, TRAPPC13, TEX10, ATP6V0A2, ZNF395, BCL7A, H3C7, TSPAN3, HPCAL4, GPD2, SASH3, TDP1, ZC3HC1, PRICKLE1, MAP2K5, GNPTAB, EEF1G, FAABTP, UBP1, ENKUR, CALM3, NAV2, KDR, KLRG1, TMEM69, EXOSC8, FCRLA, PNRC2, KIR3DL2, KCTD15, PROSER2, ASCC3, LANCL1, SVIP, SERPINI1, IFI27L1, MINPP1, EIF3F, STX18, HSD17B8, SH2D1B, KCNV2, CDK4, PPP1R21, NOLC1, SOCS5, ATP5F1E, RUFY1, LIMS1, OR7A17, ZNF441, TEX261, CFAP263, PPIL1, DENND6A, HSD17B7, POLR3B, TLX2, SNRPF, ZFP90, PIGK, CEP57, FXYD6, MTAP, GINS3, DHCR24, HADH, ATG13, COMMD4, FLNB, INHBB, UQCC1, SLC39A3, NOL3, NOC2L, UBL5, TMEM230, GIPC1, DOCK9, GEMIN4, EIF2B4, SELENOT, MICOS13, NDC1, CARD19, CACNA2D2, BAMBI, CYP27A1, TTC3, IQCF2, CHCHD5, DNAH12, COL4A5, GAPDH, GABPB1, HSCB, TLNRD1, HAVCR2, ADSS2, PIGC, CEP126, POFUT2, IKZF2, PRICKLE3, ZDHHC21, PTPDC1, OSBPL10, ATP1B1, GART, RNF41, GNPNAT1, USP46, ILF2, PGC, P3H3, EIF4EBP2, PEMT, CLSTN1, KIAA1191, MRPS31, CRTAP, UQCC5, XTBD1, UBXN11, COPS4, ZBED4, NAGA, HMGB1, SPRYD4, STAT4, SLC2A4, SREBF2, PDE4DIP, TRIM2, EPB41L2, PPP3CB, HNRNPAB, ZNF500, MAPK1IP1L, PUM1, ACTN4, PACRGL, DBNL, TENT5B, SCN3B, MGA, SHPRH, RBM4B, VEGFC, CGN, ZNF589, LRRC8D, LCN2, SLC8A3, EIF3I, DAD1, LGALS1, DHRS3, SLIT3, MMS19, POMP, TSPAN14, ZNF528, METTL6, RRN3, NEK9, ZNF593, PSMD14, TTC21B, FRS2, EVA1C, MRPL50, KLHL11, VPS4A, TRPS1, MRPS33, SEC31A, DSTN, RPL28, PON2, ACTR3B, ZNF619, PTPN11, MICU3, NMUR1, DBP, TAF2, SGPP1, HEXIM2, DNAJC10, DUT, NUS1, CCT6A, MLXIP, MLH3, SYNCRIP, KCNJ14, MUTYH, ZNF548, UBE2K, CDK2AP1, GAS1, MTERF3, SMAD1, RECQL5, DLX4, ACAT2, PEX2, KANSL3, TIMM29, CHCHD3, REEP4, HNRNPM, WDR4, DYRK2, ATP5MC3, SETBP1, ZNF761, NUP107, ZNF490, MRPS17, ITGB3, MDC1, RPL6, RMDN1, CHCHD10, HGD, POLE, CCDC9B, CABIN1, GTPBP3, MRPL42, THAP12, TNPO3, GNL3, MED22, ITGA2, IGIP, POMGNT2, RPAIN, LRRC47, ARMCX3, CDK9, MTSS1, AFG2A, CD81, EIPR1, SLC25A5, SEC61G, SRFBP1, RAB2A, TIMM13, PCED1B, MFSD1, NPM1, UBTF, OSCP1, RPN2, LCE2B, CCT2, SEC63, PTPN18, PLEKHA1, PF4, DARS2, PTMA, ATP2A3, CYREN, ANXA2R, CHMP7, DNM1L, MAST4, TOMM5, SMIM3, VKORC1, AASDH, ACBD6, KLRC3, GTF2H5, SNU13, TPST2, MFAP3L, NADK2, TOR2A, H2BC3, METAP2, HLA-DPA1, LRATD2, DNAAF10, TM9SF3, GOLPH3, R3HDM1, EFNB1, CSHL1, SGCE, TP53RK, XBP1, TSR1, ZNF22, PHLPP2, NINL, TYW1, SP140, UQCC6, NUCKS1, UBE2V2, ABCF1, GAS2L1, TNPO1, GCOM1, NUDCD1, ZNF37A, NR2C2AP, NXF2, URI1, PCNP, KCTD10, ING4, NAA35, NELFCD, SSB, PBLD, ABLIM1, ZFTA, STYX, SLC9A5, P2RY10, GLYATL1, GTF2H3, PLEKHG4, PREB, MTPN, PACS2, UTP20, NDUFAF8, RAB29, FCMR, ZNF706, BCKDHB, NIFK, ARHGAP10, BTBD7, FAM162A, TMEM147, RDH14, GRAP2, SDHD, PSMD5, SYT2, WDR1, SKA2, FXYD7, LINS1, HCRTR1, CLCN6, CRLS1, CAB39L, API5, ATL1, RNF121, AGPAT3, ARF6, NME2, SH2B1, HSPA9, ITGB5, SRSF10, KLRD1, ELAPOR2, DLAT, MAP3K1, RALGAPA1, UBAC2, MAGED2, UTP14A, CYGB, ZNF778, AKAP19, FANCI, AANAT, CRYBG3, NHLRC3, CHD2, AAMP, TRNAU1AP, PARD6B, PIGY, CYFIP2, FAM78A, SGIP1, ABCF2, EMC10, SCRN2, SMU1, RTL8C, MT-ND3, TINAG, MYBL1, POU3F2, FAM76A, NOTCH3, SPIN1, MITF, MT-CO3, CAPN12, TRMT10C, RPS9, ABHD10, MRPS24, GOLM1, ATP9B, MBNL2, ARHGAP35, ITGB1, ASB13, ZNF570, PTPRH, TMEM39B, HYAL2, MTHFR, PLA2G12A, ACVR1C, AK2, GUCY1B1, TYMS, MRPL19, RAD23B, RNPEP, FADS1, CROCC, EPHX4, ADRM1, EID2, POMK, ACAA2, PFAS, EPRS1, CBLB, BSCL2, PAK1IP1, UBE3A, CDHR4, COL9A1, HECTD1, ZMAT3, ZDHHC23, H1-10, NSD2, SH3TC2, ZNF783, HOXB2, MTRFR, TXNDC5, SLC2A11, HSPH1, ENOSF1, LAS1L, WDR3, EEIG2, SENP3, ALG1, AXIN2, BANK1, VAV2, NEK3, NUP54, RCAN3, NUP155, CRAMP1, DNAJA3, ARHGEF19, LYPLA1, RPL7A, SLC25A26, ECHDC1, ZNF302, ZBED1, GSTA2, MICALL1, RPGRIP1L, CYB5D2, TRUB2, YWHAG, QPRT, NKAPD1, ANAPC5, BRD4, RRP1, PES1, TADA2A, GMPPB, PIK3CB, CDHR2, WDR36, ATP9A, L2HGDH, ATP2A2, CACNB3, ASB6, BZW2, NOMO1, ZNHIT2, KLHDC3, GRHPR, KDSR, KRCC1, SMG6, HACD3, SAV1, IGLON5, MTG1, ECI2, FMO4, EML2, ENO1, VPS26A, CACNA1S, GSPT2, LSS, RANGRF, FAM169A, MYO9A, SH3TC1, PIGM, RFTN1, ARIH2, RAP1B, CCDC85B, NRXN2, EXTL2, OR10A2, TUBB, ZNF284, ERCC6L2, TMEM185A, ABHD17A, CDC23, TARBP1, MZT1, BCL11A, MPRIP, PRKCB, RNF6, VPS11, COBLL1, SLFN13, VMA21, SPIN3, SUN1, SPINT2, TBC1D13, CMC4, OTUD4, MT-CYB, POLR2D, HLA-DOA, PNOC, RWDD2A, DOCK10, FTSJ1, PARP3, MRPL57, DDX54, RRP15, CALM1, TMSB15A, MOCS2, FITM2, TMEM203, ZNF347, ZDBF2, RTN4IP1, RYBP, IL2RB, RIMKLA, ALOX15, MTERF1, TPMT, LPA, ZNF32, OSBP, CCDC14, TSNARE1, GALNT2, COG2, SPX, DCTPP1, NUDT11, TMTC3, DRAXIN, IRF4, LIPC, ZNF488, STXBP6, BORA, ELAVL1, MRPL39, PACSIN1, SPCS2, PDXP, SNX25, ANXA2, BRAP, ZNF134, PROSER3, KLRC1, GTPBP2, TRAPPC5, USO1, ANKRD54, BCOR, RTL8A, ULK3, EXOSC7, AKAP1, ZNF709, CDKAL1, PCK1, GEMIN8, GSTM4, NPTN, RBM23, CKAP5, ABRAXAS1, HELQ, GRSF1, ATP1A1, PHETA2, HYLS1, PSMB2, SFXN1, MAPK6, TMEM41A, CEP68, ARPC1B, PRMT6, COG6, ZDHHC9, DCUN1D5, HCCS, TCF12, PRKCQ, KCNA3, RPL15, EIF3M, MORF4L1, EIF3H, MXRA7, MRS2, CYP2D6, DOP1A, HDDC3, UBE2L6, CASQ1, GTF3C6, MAP3K7CL, KCTD20, MT-ND6, SF3B3, SFTPA1, ITPR3, AMIGO2, PPP1R13L, SNRPC, HNRNPDL, TRAF5, SEC23IP, TMEM168, LTBP3, PAPPA, HPS3, ICMT, MLEC, FBXO34, ZNF549, FAAH, ADRA2A, DHX57, TSPYL1, RBM45, RRP36, NUTF2, H3C10, RPS16, TRIM28, RPS3, DNAJC24, HMCES, CD151, DDHD2, FBXO46, CDC14B, DNAJC4, H3C2, DMAC2, VGLL4, EAPP, BLNK, NDUFAF2, PRDX1, BCL2, MPHOSPH8, DENND1B, CPOX, NLK, NOTCH4, AKAP8, C17orf75, SUPT7L, VPS50, NUP93, MAMDC4, SYT17, ANGEL2, MYLK, ZNF410, ADH5, P2RY12, RACGAP1, HNRNPUL1, CAVIN2, CNN1, HACD2, PIERCE1, ACAD9, ANKS6, SUPV3L1, HAUS3, MTMR2, NPAT, SNRPA1, WDR70, PDGFA, DTWD1, TMEM64, SNX12, PRR7, GOLGB1, FBXO3, OR1E1, UTP15, IL31RA, PYGB, GSTP1, CUL2, TMEM89, SCAMP3, TRMT13, CBX6, SYNJ2BP, MZT2B, NSMCE1, SLC50A1, UBXN10, LRP12, CLIP2, CEP15, NDFIP2, GP1BB, SNX9, RAP1GDS1, ARHGEF7, THRB, TBL2, TM2D2, ZBTB16, COPZ1, ORC5, PFDN1, PLOD3, IMMT, SNAPIN, KLRF1, PPARA, MRPL46, ANKRD11, RNASEH2A, ZNF780A, CERS6, CMTM5, PSMG2, DTX3, ALKBH2, MRPL37, TMEM245, NDUFAF4, DYNLT3, YPEL1, DOK6, DENR, DROSHA, PRKCA, HOMEZ, SF3A3, RPL34, NMD3, TAF9B, MMD, C1orf226, SIGLEC6, PTGS1, TRDMT1, OSBPL3, C1orf216, NLRP14, TMSB15B, ZNRF4, PKM, WDPCP, PMP22, AKT3, BTG1, GPR137B, MCUR1, ARHGEF9, NCR1, OPHN1, CS, SMN1, TSEN15, TTC17, PEX11B, PPIB, AHI1, HPX, SEC22A, KHK, NMT2, SMPD4, RPA3, PRDM2, ZNF57, ISCA2, TPCN1, LIPA, UTP3, CYCS, CFAP97, SUSD3, MIF4GD, CAVIN1, SOCS2, TRRAP, PNPLA4, KPNA2, PAOX, ARHGEF6, ELP4, RMP64, CAPRIN2, EEF1A1, CCK, RPL13, UBE2G1, DPYSL2, SRPRB, PLAG1, HMGN3, ANAPC7, GNG11, ARL2BP, ARMC1, SLC25A3, IDNK, LAT, CNOT9, LZTS2, KAT6B, RBMX, RRP1B, CEP41, TAPT1, RPL39L, XPO1, SNRPB2, TBC1D8, DPY19L4, CXXC5, ALG13, LCE3B, CDYL, CD300LF, BCL7C, PRKX, NDUFA8, ANKHD1, ADHFE1, BDH2, FUCA2, TRAF3IP2, EMP1, DCLRE1B, AQP8, ZNF385D, LCK, BEX3, CERS2, GPAM, CHML, DHX35, TTC5, FYN, CAB39, IBTK, NOC3L, DTNB, HNRNPA3, DOT1L, RAB33A, AGK, METTL2B, RAN, AMMECR1, TOMM7, CTSW, RBM19, BMI1, NIBAN2, IPO5, ACADSB, PHC1, DNLZ, PODXL, RNF8, SKIC3, RB1, FXN, EIF4E, CDK18, AARS2, ZNF829, PRKD3, HIP1R, ICAM2, SLC24A3, TG, EI24, NR1D2, AHNAK, COPS9, PDCD2, DNM3, METTL2A, STAG2, DCXR, TLE5, SNRPG, TPM3, RRS1, LACTBL1, GATM, P2RY8, TEX101, NEURL3, SLC11A2, LCN15, SPCS1, LMNB2, KCNMB4, EIF2AK4, TSR2, PCYOX1, MDFI, COX4I1, DMAC1, ERMAP, TCEAL3, FABP5, PCNA, PFKM, TSC22D1, OSTC, HOPX, FAIM, TULP4, LIMD2, PAIP1, TMTC4, VEPH1, TTC19, NDUFB4, NAA11, TMEM109, YIPF5, H2AC6, LYSMD3, IQCB1, CCDC117, NAA20, BPTF, MBTPS1, DDX24, MZB1, TPM2, PSMC4, RAE1, SLC43A3, TFB2M, OR52B2, CD164, SNX7, PRNP, PRPF8, SKA3, HSPB3, SMAD2, BIN1, MTMR9, GABPA, BOLA2B, NPVF, PDXDC1, ASGR1, MAP9, SMAD5, ZNF841, CPNE3, VPS45, MLLT3, NLGN2, SPOUT1, FOLH1, ZNF264, SHMT2, METTL15, RGMB, P2RY1, RPUSD4, KIFAP3, CANX, PRR12, ZNF551, DPY30, RPP25L, CLIP4, MAGT1, AKAP11, DENND11, RPL17, TUBA8, MRPL35, ITM2A, NNT, AAK1, SPON2, ROBO3, SLC2A13, DYM, PTCD1, DNAJC6, SH3YL1, CLDN5, SCAMP1, BET1, RHD, IL18BP, EIF3L, SDC4, TMEM220, QRSL1, RAD54L2, CNST, ZCCHC10, NFATC2IP, TIMP1, NDRG3, NAA30, ZNF83, IQSEC2, MAT1A, ZNF320, CAPN15

Column: 41598_2018_37449_MOESM2_ESM.xlsx-Genes_from_Table_S4_males-PCB118xBcell
Caption: Supplementary Material
Genes (171): SSPN, ACOX2, DGUOK, MXRA7, KLF3, CCRL2, HTR4, CETP, SLC18A3, IFT22, SNRPD1, SH3PXD2A, TXNL1, UFD1, DOK5, CLP1, CELSR1, KIAA0586, SARNP, SLC22A23, LONP2, NUDT12, MRPS18B, NKIRAS1, TMEM267, PLPP3, RNFT2, ATP2B4, ZCCHC17, FARP1, NUFIP1, HRK, AAR2, DCAF10, EPDR1, CNR2, NSDHL, BLK, MICOS10, NHEJ1, ADGRG1, POU2AF1, ZFAND2A, ANAPC10, ZNF395, PPP1R9A, TPCN1, CMTM1, RPS27A, PRKCB, POLR2I, ADAT1, NAV2, TBC1D8, RHNO1, GCC2, GPR160, HTATIP2, GCAT, FANCD2, IGSF22, GPR65, LSM6, KCNQ1, SPINT2, HIF1A, CCT6B, TRPM3, BABAM2, C6orf52, LYRM4, ZNF629, RAN, GAB1, ELP1, EFCAB3, UQCRC2, B3GALT4, COA1, RRAGA, PRKACB, ZNF707, DUSP26, CEACAM8, DEPDC5, ABCA6, TSLIG1, PTAR1, SETD3, VAPA, PHB1, ZNF415, AKAP7, IMPACT, MPP1, TMPRSS13, TAB2, IL18, MRPL57, TCFL5, WASHC2C, BOD1, BCL2L12, PIP4P2, WDFY3, SUSD4, PFDN4, KLF8, DOK7, MYO6, GSKIP, OSBPL3, FLNB, PIGK, HSCB, NUDT4, TESMIN, SYVN1, ZFP57, HDDC2, KDSR, NR3C2, C2orf76, RBM12, TAFA1, AXIN2, TMEM38A, MFF, GNG7, DBNDD1, PHGDH, BICD1, MYL5, MRPL30, MRPL20, BHLHE41, COMMD6, RPS10, DMKN, PDE4DIP, ZNF780B, MYO10, CDPF1, SLC2A5, RPL23A, PHEX, SMU1, TMEM218, ISCA2, CCDC90B, MALSU1, PSMB1, RPF1, FOXP1, CFAP70, CYTIP, SKA2, MIF4GD, UQCR10, MRAS, TMEM273, ZNF8, MID1, KCNH2, WWC1, SORCS2, RPS27L, METTL8, SIK3, RHBDF2, KIRREL2

Column: 41598_2018_37449_MOESM2_ESM.xlsx-Genes_from_Table_S4_males-PCB138xBcell
Caption: Supplementary Material
Genes (145): BICD1, MAP2K4, ADAT1, SSX2IP, ADGRG1, HIF1A, RNFT2, RRAGA, PPP1R9A, NR3C2, AKAP7, FGF2, SYVN1, BHLHE41, MYO6, RGPD2, FOXP1, DMKN, NUDT12, PSMB1, NKIRAS1, ANAPC10, CLEC2B, B3GALT4, SETD3, IL18, KLF3, SHE, PIGK, TBC1D8, ZCCHC17, SSPN, FARP1, METTL8, SLC22A23, TMEM218, NUDT4, GSKIP, RPF1, CEP20, PHGDH, CELSR1, UBR5, IMPACT, CEACAM8, NEO1, SEL1L3, CMTM1, ADAMTSL4, ZNF629, CYTIP, MCCC1, ACOX2, FCRLA, NADK2, RFTN1, FLNB, SASS6, GPR160, FAM169A, PRND, GPR65, HTATIP2, C6orf52, HOXB2, SKP1, MXRA7, TSN, CNR1, DOK5, ISCA2, NT5E, SARNP, PRKACB, TRIM59, PFDN4, ELP1, STAG3, IGSF22, MRPL30, CCRL2, LSM6, KCNQ1, LAYN, CNR2, RNGTT, PTAR1, SERPINB6, ZNF395, COMMD6, UQCR10, MYL5, JHY, MYO10, ZNF780B, WWC1, GAB1, NSUN7, MICOS10, SORCS2, DOK7, DUSP26, TMEM273, TAB2, POU2AF1, LAPTM4B, RPS27L, RBM12, MID1, SPINT2, SLC2A5, ZNF415, SH3PXD2A, GCC2, RAN, NSDHL, ATF7, RHNO1, GNG7, SP8, SNAI2, XPR1, SLC30A2, HRK, LPO, ZFP57, TAFA1, PLEKHA5, AXIN2, PHB1, CCT6B, TCFL5, EPDR1, CFAP70, KHDC1, IFNLR1, MRPS18B, LYRM4, PLPP3, ABCA6, TNIK, TRPM3, RPS27A, KIAA0586, DEPDC5

Column: 41598_2018_37449_MOESM2_ESM.xlsx-Genes_from_Table_S4_males-PCB153xBcell
Caption: Supplementary Material
Genes (34): LPO, RNFT2, NKIRAS1, PPP1R9A, RBM12, DUSP26, HOXB2, AXIN2, SH3PXD2A, POU2AF1, WWC1, B3GALT4, METTL8, BHLHE41, CNR1, KCNQ1, PLPP3, GNG7, GPR160, CMTM1, NUDT12, STAG3, IGSF22, SLC30A2, SLC2A5, PHGDH, DMKN, FGF2, GSKIP, ZNF629, DEPDC5, AKAP7, ADGRG1, HRK

Column: 41598_2018_37449_MOESM2_ESM.xlsx-Genes_from_Table_S4_males-PCB156xBcell
Caption: Supplementary Material
Genes (17): GNG7, TBC1D9, STAG3, WWC1, AXIN2, CYFIP1, CNR1, FGF2, NUDT12, APBB2, METTL8, DUSP26, SLC30A2, PLPP3, AKAP7, SH3PXD2A, IGSF22

Column: 41598_2018_37449_MOESM2_ESM.xlsx-Genes_from_Table_S4_males-PCB170xBcell
Caption: Supplementary Material
Genes (13): METTL8, GNG7, WWC1, HOXB2, AXIN2, TBC1D9, SH3PXD2A, APBB2, PLPP3, STAG3, FGF2, CNR1, SLC30A2

Column: 41598_2018_37449_MOESM2_ESM.xlsx-Genes_from_Table_S4_males-PCB180xBcell
Caption: Supplementary Material
Genes (9): IGLL1, AXIN2, METTL8, GNG7, CNR1, OSBPL10, TBC1D9, APBB2, SH3PXD2A

Column: 41598_2018_37449_MOESM2_ESM.xlsx-Genes_from_Table_S5-GENE_SYMBOL
Caption: Supplementary Material
Genes (136): DNAJB6, NUDT15, FBXO10, FBXO34, KDM3B, CD24, WBP1L, NEDD1, ATP2A2, KIAA0232, CYRIB, INTS3, HLA-DPB1, ZMYM2, HYCC2, NFAT5, CDK9, PPP3R1, RIMOC1, MTRF1L, UBE2T, ACSL4, CLN8, MTCH1, CANT1, MYO9A, THTPA, RNFT2, LSM1, ERMAP, HHEX, SEMA4D, CSNK1E, KLHL5, DCK, TRERF1, UBE2N, EHBP1, UHMK1, GOLPH3, HLA-DOA, LSS, F11R, ZNF451, RAB5B, DNAJC13, MAPRE2, KCTD5, VMP1, DYRK1A, RAB2A, ATP2C1, MTM1, CDKN2AIP, TOR4A, ARF1, CMTM6, UBFD1, ANXA7, PPP4R1, SMS, PPP1CA, ARID5B, BEND3, GNB1, MBTPS1, C9orf72, NRIP1, RBM3, HIPK2, MCM9, BPTF, SYNGR2, APLP2, PIK3R3, PRDX1, SNX13, C2orf68, ZBTB7A, C5orf15, OSTC, NRF1, USP6, PLRG1, TCF12, RPL22, DENND5B, OTUD5, PPP1CB, KIF1B, CIRBP, GALNT2, SLC4A2, TAP2, POGZ, ZNF217, LEPR, SYVN1, XRN1, TRIM21, USP8, PRKAR2A, UTP25, EXOC2, ZCCHC7, NFYC, ARPP19, RAP2C, RABL3, NEK7, STRAP, RCAN1, LRIG2, CSK, CNOT4, ZNF414, ARFGEF1, LRCH1, TMEM50B, BTG1, HEATR5A, LRRC47, COQ7, AFF1, CUL4B, NPTN, NFATC3, LBH, PPFIA1, MKLN1, JRKL, UBE2M, RASGRP3, LRRC8C, TAF11, NEURL2

Column: 41598_2018_37449_MOESM2_ESM.xlsx-Hits_menopause_age-Hits_after_controlling_for_menopause_age
Caption: Supplementary Material
Genes (47): NHLRC3, ARHGAP25, TCHP, PEX14, MSL1, GLT8D1, PILRB, IL7, CBFA2T2, POLG2, CD79B, ZNF75D, PIGG, MACF1, HUNK, RMDN3, EPG5, MCTS1, AKAP11, H1-0, RER1, OFD1, SAMD3, C2orf15, KYAT1, SWAP70, ZBTB25, COG7, TTF2, YPEL1, AK9, ZNF404, ATM, SIRT5, KLRD1, MRNIP, CAVIN3, FCRLA, TMEM260, TBC1D8B, HIBCH, RBL1, ELL3, CCDC146, ZNF84, STARD8, PABPC1L
